Paper: PMC6400280
Gene lists read by software from the paper's tables and supplementary files (Rummagene). Names were converted to human gene symbols, whatever the organism studied; row order is not kept.

Column: v1.xml-TABLE_1-Unnamed_2
Genes (5): EMSY GSDMB IL33R ORMDL3 PDE4D
